Paper: PMC6069963
Source: Rummagene, which extracts columns of genes from supplementary tables. Genes are given as human symbols even where the study used another organism, and not in the table's order.

Column: 13045_2018_Article_643.nxml--Host_gene
Caption: The expression and function of circRNAs in other tumors are shown in Table **12**  circRNAs in other tumors–BIRC3CDK6MMP9Snail-2
Genes (7): FADS2, DOCK1, LARP1B, SMARCA5, SLC30A7, HIPK3, SHPRH
